Gene lists read by software from the paper's tables and supplementary files (Rummagene). Names were converted to human gene symbols, whatever the organism studied; row order is not kept.

Genes (7): IL24, FGF21, IL6, TGM2, SORT1, CCL23, GDF2
Column: 10456_2022_Article_9843.nxml--Protein
Caption: sepsis and COVID-19 patients, but a clear distinction between healthy controls and patients (Fig. **2**)  Proteins showing a difference between bacterial sepsis and COVID-19FGF21GDF2IL24SORT1IL6CCL23TGM2

Genes (29): CD6, TNFSF11, SRC, NRTN, LTA, TNFSF12, TSLP, GDNF, ADAMTS13, IDUA, STAMBP, ANGPT1, CD84, PRSS27, TNFSF10, CXCL1, CXCL6, AXIN1, SOD2, CXCL5, DNER, BOC, GDF2, CTRC, CD40LG, VEGFD, FABP2, STK4, KITLG
Column: 10456_2022_9843_MOESM10_ESM.docx-2-Cluster_1
Caption: Supplementary file10 (DOCX 28 kb)

Genes (37): CXCL8, SULT1A1, SPON2, XCL1, IL2RB, CCL17, TNFRSF13B, SLAMF7, CDCP1, IL17C, PGF, CXCL9, MERTK, HGF, CCL28, THPO, MMP10, IL4R, TNFRSF11B, CCL20, LPL, IL16, CD274, IL10, HAVCR1, CSF1, ARTN, CD4, IL4, VEGFA, TNFRSF10A, CASP8, IL10RB, FGF5, PARP1, REN, IL13
Column: 10456_2022_9843_MOESM10_ESM.docx-2-Cluster_2
Caption: Supplementary file10 (DOCX 28 kb)

Genes (30): SORT1, IKBKG, TNFRSF10B, ACE2, THBS2, SLAMF1, IL20RA, IL6, CD244, FGF21, PTX3, CST5, CA5A, TF, FGF23, IL17A, IL18R1, OSM, CD40, CD5, AGRP, IL5, LIFR, TGM2, IL15RA, VSIG2, CXCL10, TNFSF14, IL20, CD8A
Column: 10456_2022_9843_MOESM10_ESM.docx-2-Cluster_2_1
Caption: Supplementary file10 (DOCX 28 kb)

Genes (35): MMP12, IL2, IL27, TEK, IL24, PRSS8, CX3CL1, TNFRSF9, PDCD1LG2, SIRT2, IL10RA, CCL11, DCN, CTSL, ADA, CCL23, TNFRSF11A, OLR1, LIF, TNF, IL33, AMBP, IL12B, CCL19, LEP, GLO1, IL22RA1, PRELP, CCL2, CCL7, ADM, DECR1, NPPB, IL7, BMP6
Column: 10456_2022_9843_MOESM10_ESM.docx-2-Cluster_2_2
Caption: Supplementary file10 (DOCX 28 kb)

Genes (17): ITGB1BP2, MARCO, CCL4, CCL3, CCL25, IL18, S100A12, IL36R, MMP7, FGF19, IL17D, HAO1, SERPINA12, MMP1, CEACAM8, SELPLG, HBEGF
Column: 10456_2022_9843_MOESM10_ESM.docx-2-Cluster_2_3
Caption: Supplementary file10 (DOCX 28 kb)

Paper: PMC9208353
